Paper: PMC9509350
Source: Rummagene, which extracts columns of genes from supplementary tables. Genes are given as human symbols even where the study used another organism, and not in the table's order.

Column: 41398_2022_Article_2182.nxml--Nearby_genes
Caption: substructure, on the analyses (Fig. S6). No SNP overcame the genome-wide significance threshold, but 1**2**  Top hits from GWAS on the module eigengenes from the seven ADHD-associated co-expression modulesCNTNAP2ZSCAN30ACSM1, ACSM3SP3HEATR5BCSRNP3SLC36A4, MTNR1BPCOLCE2, PAQR9, U2SURPPRR16CUX1MEAK7NBEA, MAB21L1
Genes (8): PRR16 SP3 HEATR5B MEAK7 CUX1 CSRNP3 ZSCAN30 CNTNAP2
